Paper: PMC2810662
Source: Rummagene, which extracts columns of genes from supplementary tables. Genes are given as human symbols even where the study used another organism, and not in the table's order.

Column: gb-2009-10-11-r121-S11.XLS-supplemental_table_4-Unnamed_1
Caption: edges (Additional data file 10); a table listing antibodies for X/ChIP-qRT-PCR (Additional data file **11**)  Additional data file 11Antibodies used in western blotting and X-ChIP analysis  Click here for file
Genes (17): BMI1, CBFB, FOXP1, IRF8, MXI1, MYB, MYBL2, NFKB1, NFYA, RARA, RUNX1, RXRA, RXRB, SP1, SPI1, UHRF1, YY1

Column: gb-2009-10-11-r121-S4.XLS-supplemental_table_2a-Unnamed_1
Caption: listing qRT-PCR data used for the Matrix RNAi analysis before selection (Additional data file **4**)  Additional data file 4All qRT-PCR data used for the Matrix RNAi analysis. ddCt indicates the average ddCt from four biological replicates. SD indicates the standard deviation of ddCt from four biological replicates. Ttest indicates the P-value of the dCt between the knockdown and control siRNA transfected samples  Click here for file
Genes (95): BCL2, BCL6, BRCA1, CBFB, CEBPA, CEBPB, CEBPD, CEBPG, CTCF, DDIT3, E2F1, E2F2, EGR1, EGR2, ELK1, ETS1, ETS2, EWSR1, FLI1, FOS, FOSB, FOXD1, FOXJ3, FUS, GATA2, GFI1, HNF4G, HOXA10, HOXA11, HOXA13, HOXA9, ID1, IRF7, IRF8, IRX3, JUN, KLF10, KLF13, KLF4, KMT2A, LMO2, MAFB, MAX, MAZ, MCM2, MCM7, MLLT3, MXI1, MYB, MYBL2, MYC, MYEF2, NFATC1, NFATC2, NFE2L1, NFKB1, NFYA, NFYC, NOTCH1, NRAS, PPARA, PPARD, PPARG, PRDM1, PRPF31, PTTG1, RARA, RARG, RELA, RREB1, RUNX1, RXRA, RXRB, SMAD3, SMAD4, SNAI1, SNAI3, SOX5, SP1, SP3, SPI1, SPIB, SREBF1, STAT1, STAT3, STAT6, TCF3, TCFL5, TFPT, TRIM28, UHRF1, VDR, YY1, ZBTB18, ZNF217

Column: gb-2009-10-11-r121-S9.XLS-supplemental_table_3-Unnamed_1
Caption: and MLLT3 (Additional data file 8); a table listing X/ChIP-qRT-PCR results (Additional data file **9**)  Additional data file 9Only the data showing a positive TF binding (ΔCT > 1.0 corresponding to two-fold enrichment of the TF-specific DNA fragments and P < 0.05 in Student's t-test) in three separate X-ChIP/qPCR experiments are indicated  Click here for file
Genes (11): CBFB, IRF8, MXI1, NFKB1, NFYA, RARA, RXRA, RXRB, SP1, SPI1, UHRF1

Column: gb-2009-10-11-r121-S9.XLS-supplemental_table_3-Unnamed_2
Genes (39): BCL6, BRCA1, CBFB, CEBPB, CEBPD, CEBPG, DDIT3, EGR1, ETS1, ETS2, FOS, GATA2, IRF8, KLF10, KLF4, LMO2, MAFB, MCM7, MLLT3, MYBL2, NFATC2, NFKB1, NFYA, NRAS, PPARD, PPARG, PRDM1, RARA, RARG, RUNX1, RXRA, RXRB, SMAD3, SP1, SPI1, STAT1, TCFL5, TRIM28, ZNF217

Column: gb-2009-10-11-r121-S6.XLSX-Sheet1-BCL6
Caption: 5; tables listing significant perturbation edges detected by Matrix RNAi analysis (Additional data file **6**)  Additional data file 6THP-1 cells (1 × 106 cells) were transfected with an individual siRNA species against each of the TF genes. The total RNA was extracted 48 h after the transfection and used for qRT-PCR. The changes in expression levels (perturbations) were evaluated by CT calculated according to the method described by Livak et al. [37]. Quadruplicated experiments were carried out to obtain the average CT, SD and P-value. Only the edges that gave a low SD (mean of ΔΔCT > 2 SD) and P-value (< 0.05) were selected as significant regulatory TF-TF gene edges for preparing this table. 'Input gene' and 'target gene' indicates genes knocked down by a specific siRNA and genes perturbed significantly after siRNA transfection, respectively. 'Activate' and 'suppress' indicate that knockdown of one TF led to a significant decrease in the expression of another and to a significant increase in the expression of another, respectively. The actual data for RNAi perturbation are in Additional data file 4 (for all of the edges tested) and Additional data file 5 (for only significant edges)  Click here for file
Genes (77): CBFB, CEBPB, CEBPD, CEBPG, DDIT3, E2F1, E2F2, EGR2, ELK1, ETS1, ETS2, EWSR1, FLI1, FOS, FOSB, FOXD1, FOXJ3, FUS, GATA2, GFI1, HNF4G, HOXA10, HOXA13, IRF7, IRF8, JUN, KLF10, KLF13, LMO2, MAFB, MAX, MAZ, MCM2, MCM7, MLLT3, MXI1, MYB, MYBL2, MYEF2, NFATC1, NFATC2, NFE2L1, NFKB1, NFYA, NFYC, NOTCH1, NRAS, PPARA, PPARD, PPARG, PRPF31, PTTG1, RARA, RARG, RELA, RREB1, RUNX1, RXRA, RXRB, SMAD3, SMAD4, SNAI1, SNAI3, SP1, SP3, SPI1, SPIB, STAT1, STAT3, TCF3, TCFL5, TFPT, TRIM28, UHRF1, VDR, YY1, ZBTB18

Column: gb-2009-10-11-r121-S6.XLSX-Sheet1-SP1
Genes (31): BCL2, BCL6, BRCA1, CBFB, CEBPD, DDIT3, E2F2, EGR1, EGR2, EWSR1, FOS, FOXD1, FOXJ3, GFI1, HOXA13, ID1, IRF8, IRX3, JUN, LMO2, MCM7, MXI1, MYBL2, NFKB1, PPARG, RUNX1, SOX5, SP1, TCFL5, UHRF1, ZBTB18

Column: gb-2009-10-11-r121-S6.XLSX-Sheet1-EGR2
Genes (36): BCL6, BRCA1, CEBPA, CEBPB, DDIT3, E2F1, E2F2, EGR1, EGR2, ETS1, ETS2, EWSR1, FOXD1, FOXJ3, HOXA9, ID1, IRF8, IRX3, KLF13, KLF4, LMO2, MAFB, MCM7, MXI1, MYEF2, NFKB1, NOTCH1, PPARG, PTTG1, RREB1, RUNX1, SMAD4, SP1, SPI1, SREBF1, ZBTB18

Column: gb-2009-10-11-r121-S6.XLSX-Sheet1-KLF13
Genes (34): BCL2, BCL6, BRCA1, CEBPA, DDIT3, E2F1, E2F2, EGR1, EGR2, ETS1, FLI1, FOSB, GATA2, HOXA10, ID1, IRF7, IRF8, KLF13, KLF4, LMO2, MAFB, MAX, MXI1, NFATC2, NFKB1, NOTCH1, PPARG, SP1, SPI1, STAT1, TRIM28, YY1, ZBTB18, ZNF217

Column: gb-2009-10-11-r121-S6.XLSX-Sheet1-ID1
Genes (33): BCL2, BCL6, BRCA1, E2F1, E2F2, EGR1, EGR2, ETS1, FOS, FOSB, GFI1, HOXA13, HOXA9, IRF7, KLF10, KLF13, KLF4, LMO2, MAFB, MAX, MYC, NFATC2, NFKB1, NOTCH1, PPARG, PRDM1, SMAD3, SMAD4, SNAI3, SP1, SREBF1, STAT1, TCF3

Column: gb-2009-10-11-r121-S6.XLSX-Sheet1-SNAI3
Genes (27): BCL6, CEBPB, E2F2, EGR1, ELK1, ETS1, FLI1, HOXA11, HOXA9, ID1, IRF7, KLF10, KLF13, KLF4, MAFB, MYC, NFATC2, NFYC, NOTCH1, PPARD, PPARG, PRDM1, RARG, RREB1, RXRA, SPIB, STAT1

Column: gb-2009-10-11-r121-S6.XLSX-Sheet1-FOS
Genes (23): BCL6, BRCA1, EGR2, ETS1, FOSB, HOXA10, HOXA9, ID1, IRF7, JUN, KLF10, KLF4, MAFB, MAX, NFATC2, PPARG, PRDM1, RARG, RXRA, SMAD4, SNAI1, SNAI3, ZBTB18

Column: gb-2009-10-11-r121-S6.XLSX-Sheet1-KLF4
Genes (26): E2F2, ETS1, FOS, HOXA10, HOXA9, ID1, IRF7, IRF8, KLF4, MAFB, MLLT3, MYC, NFATC1, NFATC2, NFYC, PPARD, PPARG, PRDM1, RARA, RARG, RXRB, SMAD3, SMAD4, SNAI3, STAT1, VDR

Column: gb-2009-10-11-r121-S6.XLSX-Sheet1-NFATC2
Genes (20): BCL6, ELK1, FOS, ID1, IRF7, IRX3, JUN, KLF4, MAFB, NFATC2, NOTCH1, PPARG, PRDM1, RARA, RARG, RREB1, SNAI3, SREBF1, STAT1, STAT3

Column: gb-2009-10-11-r121-S6.XLSX-Sheet1-MLLT3
Genes (19): BCL6, FOS, JUN, KLF4, MAFB, MYEF2, NFATC2, PPARD, PPARG, PRDM1, RARA, RARG, RELA, RXRA, SNAI3, SOX5, STAT1, TCF3, YY1

Column: gb-2009-10-11-r121-S6.XLSX-Sheet1-Unnamed_11
Genes (14): ETS1, FOS, KLF4, MAFB, NFATC1, NFATC2, PPARD, PPARG, PRDM1, RARG, SNAI3, SP1, SPIB, STAT3

Column: gb-2009-10-11-r121-S6.XLSX-Sheet1-Unnamed_12
Genes (13): ETS2, FOS, HOXA9, MLLT3, NFATC2, NFYC, PPARD, PPARG, PRDM1, RARA, RARG, RREB1, STAT1

Column: gb-2009-10-11-r121-S6.XLSX-Sheet1-Unnamed_13
Genes (12): ETS1, HOXA9, ID1, KLF4, MYEF2, PPARD, PPARG, PRDM1, RARA, RARG, RREB1, STAT3

Column: gb-2009-10-11-r121-S6.XLSX-Sheet1-Unnamed_14
Genes (10): HOXA10, HOXA9, IRF7, NFATC2, PPARD, PPARG, PRDM1, RARA, RARG, SPIB

Column: gb-2009-10-11-r121-S6.XLSX-Sheet1-Unnamed_15
Genes (10): HOXA10, HOXA11, MAFB, PPARA, PPARD, PPARG, PRDM1, RARA, RARG, SPIB

Column: gb-2009-10-11-r121-S6.XLSX-Sheet1-Unnamed_16
Genes (8): HOXA11, HOXA13, MLLT3, PPARD, PPARG, RARA, RARG, SNAI3

Column: gb-2009-10-11-r121-S6.XLSX-Sheet1-Unnamed_17
Genes (6): HOXA13, ID1, PPARG, RARA, RARG, STAT1

Column: gb-2009-10-11-r121-S6.XLSX-Sheet1-Unnamed_18
Genes (5): FOS, IRF7, MAFB, RARA, RARG

Column: gb-2009-10-11-r121-S6.XLSX-Sheet2-BCL6
Genes (9): EGR2, FOS, ID1, KLF13, KLF4, MLLT3, NFATC2, SNAI3, SP1

Column: gb-2009-10-11-r121-S6.XLSX-Sheet2-CBFB
Genes (10): BRCA1, CEBPA, CEBPB, E2F2, LMO2, MYBL2, NFATC2, PPARG, RARG, RUNX1

Column: gb-2009-10-11-r121-S6.XLSX-Sheet2-CEBPB
Genes (11): BRCA1, E2F1, FOXJ3, HOXA9, KLF10, KLF4, PPARG, PRDM1, RARG, SMAD4, SPI1

Column: gb-2009-10-11-r121-S6.XLSX-Sheet2-CEBPD
Genes (9): FOS, KLF4, MYEF2, NFATC2, PPARG, PRDM1, RARA, RARG, RREB1

Column: gb-2009-10-11-r121-S6.XLSX-Sheet2-CR595360
Genes (5): BCL6, ETS1, KLF4, MAFB, PPARG

Column: gb-2009-10-11-r121-S6.XLSX-Sheet2-DDIT3
Genes (10): EGR2, ETS1, KLF4, MAX, NFATC2, PPARG, PRDM1, RARA, RARG, SNAI3

Column: gb-2009-10-11-r121-S6.XLSX-Sheet2-E2F1
Genes (11): CBFB, E2F2, FOS, MYC, NFKB1, PPARG, RREB1, RUNX1, SNAI3, SPI1, STAT3

Column: gb-2009-10-11-r121-S6.XLSX-Sheet2-EGR2
Genes (18): E2F2, ELK1, FOXD1, KLF13, KLF4, MAFB, NFATC1, NFATC2, PPARD, PPARG, PRDM1, RARA, RARG, RXRA, SNAI1, SNAI3, SPIB, STAT3

Column: gb-2009-10-11-r121-S6.XLSX-Sheet2-ELK1
Genes (11): BCL6, EGR1, IRF8, MAFB, NFATC2, PPARD, PPARG, PRDM1, RARG, RREB1, STAT1

Column: gb-2009-10-11-r121-S6.XLSX-Sheet2-ETS1
Genes (7): EGR2, FOXD1, IRF8, KLF4, MAFB, RARG, SP1

Column: gb-2009-10-11-r121-S6.XLSX-Sheet2-FOS
Genes (10): BCL6, EGR2, FOXD1, IRF8, KLF13, MAFB, NFYC, PPARD, PRDM1, RARG

Column: gb-2009-10-11-r121-S6.XLSX-Sheet2-FOSB
Genes (6): BCL2, BCL6, EGR2, ETS1, MAFB, MXI1

Column: gb-2009-10-11-r121-S6.XLSX-Sheet2-FOXD1
Genes (9): BCL6, FOXJ3, KLF4, NFATC2, PPARG, PRDM1, RARA, RARG, RUNX1

Column: gb-2009-10-11-r121-S6.XLSX-Sheet2-FOXD1_1
Genes (5): DDIT3, FOSB, NOTCH1, RXRA, TCFL5

Column: gb-2009-10-11-r121-S6.XLSX-Sheet2-FOXJ3
Genes (14): BCL6, E2F2, KLF13, KLF4, LMO2, MLLT3, NFATC2, PPARG, PRDM1, RARA, RARG, RUNX1, SNAI3, SPI1

Column: gb-2009-10-11-r121-S6.XLSX-Sheet2-FUS
Genes (14): BCL6, E2F2, ETS1, FOS, ID1, KLF4, MAFB, NFATC2, PPARD, PRDM1, RARA, RARG, RREB1, SMAD4

Column: gb-2009-10-11-r121-S6.XLSX-Sheet2-HNF4G
Genes (11): BCL6, EGR1, FOS, FOSB, HOXA11, ID1, MAFB, PPARD, PRDM1, RARG, ZBTB18

Column: gb-2009-10-11-r121-S6.XLSX-Sheet2-HOXA10
Genes (11): BCL6, EGR2, ETS1, ID1, KLF4, MAFB, NFATC2, PPARG, PRDM1, SNAI3, SP1

Column: gb-2009-10-11-r121-S6.XLSX-Sheet2-HOXA13
Genes (12): BCL6, EGR2, FOXD1, KLF4, MAFB, NFATC2, PPARG, PRDM1, RARG, SNAI3, SP1, SPIB

Column: gb-2009-10-11-r121-S6.XLSX-Sheet2-IRF8
Genes (9): BRCA1, EGR1, FOS, FOXJ3, IRF7, KLF10, KLF4, NFKB1, RARG

Column: gb-2009-10-11-r121-S6.XLSX-Sheet2-JUN
Genes (13): FLI1, IRF7, KLF4, LMO2, MAFB, NFATC2, PPARG, PRDM1, RARA, SNAI1, SNAI3, SREBF1, STAT1

Column: gb-2009-10-11-r121-S6.XLSX-Sheet2-KLF10
Genes (11): BCL6, ETS1, FOS, HOXA9, KLF4, LMO2, PPARG, PRDM1, RARA, RARG, SMAD4

Column: gb-2009-10-11-r121-S6.XLSX-Sheet2-KLF13
Genes (9): BCL6, FOXJ3, HOXA9, KLF4, NFATC2, NFKB1, PPARG, PRDM1, RUNX1

Column: gb-2009-10-11-r121-S6.XLSX-Sheet2-LMO2
Genes (7): BCL6, BRCA1, HOXA9, ID1, KLF4, NFATC2, PPARG

Column: gb-2009-10-11-r121-S6.XLSX-Sheet2-MAFB
Genes (7): BCL6, ETS1, ID1, KLF4, NFATC2, PPARG, SNAI3

Column: gb-2009-10-11-r121-S6.XLSX-Sheet2-MAZ
Genes (9): BCL6, EGR1, ETS1, FOS, ID1, IRF8, JUN, MAFB, RARG

Column: gb-2009-10-11-r121-S6.XLSX-Sheet2-MCM2
Genes (6): E2F1, E2F2, FOXD1, IRF8, PRDM1, RUNX1

Column: gb-2009-10-11-r121-S6.XLSX-Sheet2-MLLT3
Genes (18): ETS1, FOXD1, FOXJ3, GFI1, HOXA10, HOXA11, HOXA13, HOXA9, IRF7, IRF8, IRX3, MXI1, RARG, RREB1, SP1, STAT1, YY1, ZBTB18

Column: gb-2009-10-11-r121-S6.XLSX-Sheet2-MYB
Genes (15): BCL6, DDIT3, EGR1, EGR2, ETS1, FOS, JUN, MAFB, NOTCH1, PPARD, PPARG, PRDM1, RARA, RARG, SNAI3

Column: gb-2009-10-11-r121-S6.XLSX-Sheet2-MYBL2
Genes (6): CEBPA, KLF4, LMO2, PPARG, RUNX1, ZBTB18

Column: gb-2009-10-11-r121-S6.XLSX-Sheet2-MYBL2_1
Genes (6): DDIT3, EWSR1, FOS, NOTCH1, RXRA, SPIB

Column: gb-2009-10-11-r121-S6.XLSX-Sheet2-MYEF2
Genes (5): BCL6, ETS1, FOSB, PPARG, RARG

Column: gb-2009-10-11-r121-S6.XLSX-Sheet2-NFATC1
Genes (10): BCL6, ETS1, FOS, GATA2, IRF7, IRF8, MAFB, MYBL2, RARA, STAT1

Column: gb-2009-10-11-r121-S6.XLSX-Sheet2-NFATC2
Genes (21): BCL6, BRCA1, EGR1, EGR2, ETS1, ETS2, FUS, GATA2, HOXA10, HOXA11, HOXA13, HOXA9, ID1, IRX3, MAFB, MLLT3, MYEF2, SNAI3, SREBF1, VDR, ZBTB18

Column: gb-2009-10-11-r121-S6.XLSX-Sheet2-NFYA
Genes (11): BRCA1, EGR2, HOXA10, IRF8, KLF10, MYEF2, NFATC1, PPARD, PPARG, RREB1, SOX5

Column: gb-2009-10-11-r121-S6.XLSX-Sheet2-NFYC
Genes (22): BCL6, BRCA1, E2F2, ETS1, FOS, HOXA9, ID1, IRF7, IRF8, KLF10, KLF4, MAFB, NFATC2, PPARG, PRDM1, RARA, RARG, SMAD4, SNAI3, SPI1, STAT1, ZBTB18

Column: gb-2009-10-11-r121-S6.XLSX-Sheet2-NOTCH1
Genes (5): BCL6, FOXD1, MXI1, NFYC, PRDM1

Column: gb-2009-10-11-r121-S6.XLSX-Sheet2-NRAS
Genes (5): BRCA1, E2F1, E2F2, MCM7, MYC

Column: gb-2009-10-11-r121-S6.XLSX-Sheet2-PPARA
Genes (5): BCL6, CBFB, IRF8, NFATC2, PRDM1

Column: gb-2009-10-11-r121-S6.XLSX-Sheet2-PPARD
Genes (10): BCL6, ETS1, FOXD1, IRF7, IRF8, MAFB, PPARG, RARA, RARG, SNAI3

Column: gb-2009-10-11-r121-S6.XLSX-Sheet2-PPARG
Genes (11): BCL6, ETS1, FOXD1, IRF8, MAFB, MLLT3, NFATC2, RARA, RARG, SNAI3, STAT1

Column: gb-2009-10-11-r121-S6.XLSX-Sheet2-PRPF31
Genes (12): BCL6, ETS1, FOXD1, IRF7, IRF8, MAFB, PPARD, PRDM1, RARA, RARG, SNAI3, YY1

Column: gb-2009-10-11-r121-S6.XLSX-Sheet2-PTTG1
Genes (9): BCL6, ETS1, KLF4, MAFB, NFATC2, PPARG, PRDM1, SNAI3, TCF3

Column: gb-2009-10-11-r121-S6.XLSX-Sheet2-RARA
Genes (7): BCL6, KLF4, MAFB, NFATC2, PRDM1, RARG, RXRB

Column: gb-2009-10-11-r121-S6.XLSX-Sheet2-RELA
Genes (8): BCL6, HOXA9, IRF8, MAFB, NFATC2, PPARG, RARG, ZBTB18

Column: gb-2009-10-11-r121-S6.XLSX-Sheet2-RREB1
Genes (15): BCL6, ETS1, FOS, GFI1, ID1, KLF4, LMO2, MAFB, PPARA, PPARG, PRDM1, RARG, SMAD4, SNAI3, ZBTB18

Column: gb-2009-10-11-r121-S6.XLSX-Sheet2-RXRA
Genes (7): BCL6, IRF7, IRX3, MLLT3, PPARD, PRDM1, RARG

Column: gb-2009-10-11-r121-S6.XLSX-Sheet2-RXRB
Genes (8): BCL6, ETS1, KLF4, MAFB, NFATC2, NFKB1, PRDM1, RXRA

Column: gb-2009-10-11-r121-S6.XLSX-Sheet2-SMAD3
Genes (14): FOXD1, HOXA10, HOXA13, IRF7, IRF8, KLF4, MAX, NFATC2, PPARG, PRDM1, RARA, RARG, SNAI3, STAT1

Column: gb-2009-10-11-r121-S6.XLSX-Sheet2-SMAD4
Genes (13): ELK1, HOXA13, ID1, KLF4, MAFB, NFATC2, PPARG, PRDM1, RARA, RARG, SNAI3, SPIB, STAT3

Column: gb-2009-10-11-r121-S6.XLSX-Sheet2-SNAI1
Genes (16): BCL6, FLI1, FOXD1, HOXA10, HOXA9, IRF7, IRF8, JUN, KLF4, MAFB, NFATC2, PRDM1, RARA, RARG, RUNX1, STAT1

Column: gb-2009-10-11-r121-S6.XLSX-Sheet2-SP3
Genes (11): BCL6, BRCA1, E2F1, E2F2, ETS1, HOXA9, IRF8, JUN, MAFB, RARG, SNAI3

Column: gb-2009-10-11-r121-S6.XLSX-Sheet2-SPI1
Genes (8): BCL6, IRF7, IRF8, KLF4, PPARG, PRDM1, RARA, SMAD3

Column: gb-2009-10-11-r121-S6.XLSX-Sheet2-SPIB
Genes (11): BCL6, E2F1, E2F2, IRF7, MXI1, NFATC2, PPARD, PRDM1, SMAD3, SNAI3, SREBF1

Column: gb-2009-10-11-r121-S6.XLSX-Sheet2-STAT1
Genes (16): BCL6, CBFB, ETS1, ID1, KLF4, MAFB, MXI1, NFYC, PPARD, PPARG, PRDM1, RARA, RARG, SNAI3, SP1, ZBTB18

Column: gb-2009-10-11-r121-S6.XLSX-Sheet2-STAT3
Genes (10): BCL6, CBFB, E2F2, EGR1, ETS1, FOS, FOSB, MAFB, NFATC2, RARG

Column: gb-2009-10-11-r121-S6.XLSX-Sheet2-TCF3
Genes (16): BCL6, CEBPD, FOS, IRF8, LMO2, MAFB, NFATC2, PPARD, PPARG, PRDM1, RARA, RARG, RREB1, SMAD3, SNAI3, SPIB

Column: gb-2009-10-11-r121-S6.XLSX-Sheet2-TCFL5
Genes (7): BCL6, EGR2, KLF13, KLF4, MAFB, NFYC, STAT1

Column: gb-2009-10-11-r121-S6.XLSX-Sheet2-TFPT
Genes (9): BCL6, ETS1, IRF8, MAFB, NFATC2, PPARD, PRDM1, RARA, RARG

Column: gb-2009-10-11-r121-S6.XLSX-Sheet2-TRIM28
Genes (9): BCL6, ETS1, FOXD1, HOXA9, MAFB, PRDM1, RARG, RELA, SNAI3

Column: gb-2009-10-11-r121-S6.XLSX-Sheet2-VDR
Genes (13): FOS, FOXD1, KLF13, MAX, MYBL2, NFATC2, NOTCH1, PPARG, PRDM1, RARA, RARG, SNAI1, SNAI3

Column: gb-2009-10-11-r121-S6.XLSX-Sheet3-BCL2; gb-2009-10-11-r121-S6.XLSX-Sheet4-BCL2; gb-2009-10-11-r121-S6.XLSX-Sheet7-Unnamed_1
Genes (80): BCL2, BCL6, BRCA1, CBFB, CEBPB, CEBPD, CEBPG, DDIT3, E2F1, E2F2, EGR2, ELK1, ETS1, ETS2, EWSR1, FLI1, FOS, FOSB, FOXD1, FOXJ3, FUS, GATA2, GFI1, HNF4G, HOXA10, HOXA13, IRF7, IRF8, JUN, KLF10, KLF13, LMO2, MAFB, MAX, MAZ, MCM2, MCM7, MLLT3, MXI1, MYB, MYBL2, MYEF2, NFATC1, NFATC2, NFE2L1, NFKB1, NFYA, NFYC, NOTCH1, NRAS, PPARA, PPARD, PPARG, PRPF31, PTTG1, RARA, RARG, RELA, RREB1, RUNX1, RXRA, RXRB, SMAD3, SMAD4, SNAI1, SNAI3, SP1, SP3, SPI1, SPIB, STAT1, STAT3, TCF3, TCFL5, TFPT, TRIM28, UHRF1, VDR, YY1, ZBTB18

Column: gb-2009-10-11-r121-S6.XLSX-Sheet3-SPI1; gb-2009-10-11-r121-S6.XLSX-Sheet4-SPI1
Genes (41): BCL2, BCL6, BRCA1, CBFB, CEBPA, CEBPB, CEBPD, CEBPG, DDIT3, E2F1, E2F2, EGR1, EGR2, ELK1, ETS1, ETS2, EWSR1, FLI1, FOS, FOSB, FOXD1, GATA2, ID1, JUN, LMO2, MAFB, MCM2, MCM7, MYB, MYEF2, NFYA, NOTCH1, NRAS, PPARG, RREB1, SOX5, SPI1, SPIB, TCFL5, UHRF1, ZNF217

Column: gb-2009-10-11-r121-S6.XLSX-Sheet3-Unnamed_3; gb-2009-10-11-r121-S6.XLSX-Sheet4-Unnamed_3
Genes (45): BCL6, BRCA1, CBFB, CEBPA, CEBPD, DDIT3, E2F1, E2F2, EGR1, EGR2, ELK1, ETS1, ETS2, EWSR1, FLI1, FOS, FOSB, FOXD1, FOXJ3, GATA2, HOXA10, HOXA13, HOXA9, IRF7, KLF13, KLF4, MCM2, MCM7, MYB, MYEF2, NFATC2, NFYA, NOTCH1, NRAS, PPARG, PTTG1, SMAD3, SP1, SPI1, SPIB, SREBF1, TCFL5, TFPT, YY1, ZNF217

Column: gb-2009-10-11-r121-S6.XLSX-Sheet3-Unnamed_4; gb-2009-10-11-r121-S6.XLSX-Sheet4-Unnamed_4
Genes (42): CEBPB, DDIT3, E2F1, E2F2, EGR1, EGR2, ETS1, FOS, FOSB, FOXD1, FOXJ3, GATA2, HOXA10, HOXA11, HOXA13, ID1, IRF7, IRF8, IRX3, KLF13, KLF4, LMO2, MAFB, MCM7, MXI1, MYB, MYBL2, MYEF2, NFATC2, NFYA, NOTCH1, NRAS, PPARG, RELA, SMAD3, SOX5, SPI1, STAT1, TCFL5, TRIM28, UHRF1, ZNF217

Column: gb-2009-10-11-r121-S6.XLSX-Sheet3-Unnamed_5; gb-2009-10-11-r121-S6.XLSX-Sheet4-Unnamed_5
Genes (41): E2F1, E2F2, EGR1, EGR2, ETS1, FOS, FOSB, FOXD1, FOXJ3, GATA2, HOXA10, HOXA9, ID1, IRF7, IRF8, KLF13, KLF4, LMO2, MAFB, MAX, MCM7, MLLT3, MYB, MYC, NFATC2, NFYA, NFYC, NOTCH1, NRAS, PPARG, RXRA, SMAD3, SNAI3, SOX5, SP1, SPIB, SREBF1, STAT1, STAT6, TCF3, TCFL5

Column: gb-2009-10-11-r121-S6.XLSX-Sheet3-Unnamed_6; gb-2009-10-11-r121-S6.XLSX-Sheet4-Unnamed_6
Genes (33): EGR1, ETS1, EWSR1, GATA2, GFI1, HOXA11, HOXA9, ID1, IRF7, IRF8, KLF10, KLF13, KLF4, LMO2, MAFB, MXI1, MYB, MYBL2, MYC, NFATC2, NFYA, NRAS, PPARD, PPARG, PRDM1, RARG, RUNX1, RXRA, SOX5, SPI1, SPIB, STAT1, TCFL5

Column: gb-2009-10-11-r121-S6.XLSX-Sheet3-Unnamed_7; gb-2009-10-11-r121-S6.XLSX-Sheet4-Unnamed_7
Genes (31): ETS2, FOS, GATA2, HOXA10, HOXA9, ID1, IRF7, IRF8, KLF10, KLF4, LMO2, MAFB, MLLT3, MXI1, MYBL2, NFATC2, NFKB1, NFYA, NFYC, NRAS, PPARD, PPARG, PRDM1, RARG, RUNX1, SMAD3, SPI1, SPIB, TCFL5, ZBTB18, ZNF217

Column: gb-2009-10-11-r121-S6.XLSX-Sheet3-Unnamed_8; gb-2009-10-11-r121-S6.XLSX-Sheet4-Unnamed_8
Genes (30): FOSB, FUS, HOXA10, HOXA11, HOXA9, IRF8, JUN, KLF4, LMO2, MAFB, MAX, MLLT3, MXI1, MYEF2, NFATC1, NFATC2, NFKB1, NFYC, NOTCH1, NRAS, PPARD, PPARG, PRDM1, RARA, RARG, RXRB, SNAI3, SP1, STAT1, TCFL5

Column: gb-2009-10-11-r121-S6.XLSX-Sheet3-Unnamed_9; gb-2009-10-11-r121-S6.XLSX-Sheet4-Unnamed_9
Genes (21): GATA2, HOXA11, HOXA13, ID1, JUN, LMO2, MAFB, NFATC1, NFATC2, NFKB1, NFYC, PPARD, PPARG, PRDM1, RARA, RARG, RREB1, SMAD3, SNAI3, SP1, ZBTB18

Column: gb-2009-10-11-r121-S6.XLSX-Sheet3-Unnamed_10; gb-2009-10-11-r121-S6.XLSX-Sheet4-Unnamed_10
Genes (22): HOXA10, HOXA9, IRF7, KLF4, MAFB, MYBL2, MYEF2, NFATC2, NOTCH1, PPARD, PPARG, PRDM1, RARA, RARG, RELA, RREB1, RUNX1, RXRA, SMAD3, SP1, STAT1, TCF3

Column: gb-2009-10-11-r121-S6.XLSX-Sheet3-Unnamed_11; gb-2009-10-11-r121-S6.XLSX-Sheet4-Unnamed_11
Genes (16): HOXA11, IRF7, IRF8, MAFB, NOTCH1, PPARA, PPARD, PPARG, PRDM1, RARA, RARG, RREB1, RUNX1, SMAD4, SNAI1, SNAI3

Column: gb-2009-10-11-r121-S6.XLSX-Sheet3-Unnamed_12; gb-2009-10-11-r121-S6.XLSX-Sheet4-Unnamed_12; gb-2009-10-11-r121-S6.XLSX-Sheet4_2-Unnamed_12; gb-2009-10-11-r121-S6.XLSX-Sheet7-Unnamed_13
Genes (16): HOXA13, IRF8, KLF10, NFATC2, PPARA, PPARG, PRDM1, RARA, RARG, RREB1, SNAI3, SP1, SPI1, SREBF1, STAT1, ZBTB18

Column: gb-2009-10-11-r121-S6.XLSX-Sheet3-Unnamed_13; gb-2009-10-11-r121-S6.XLSX-Sheet4-Unnamed_13; gb-2009-10-11-r121-S6.XLSX-Sheet4_2-Unnamed_13; gb-2009-10-11-r121-S6.XLSX-Sheet7-Unnamed_14
Genes (14): HOXA9, IRX3, KLF4, PRDM1, PRPF31, RARA, RARG, SMAD4, SNAI1, SNAI3, SOX5, SPIB, SREBF1, STAT3

Column: gb-2009-10-11-r121-S6.XLSX-Sheet3-Unnamed_14; gb-2009-10-11-r121-S6.XLSX-Sheet4-Unnamed_14
Genes (12): ID1, MAFB, MXI1, PTTG1, RARA, RARG, RREB1, RUNX1, SNAI3, STAT1, STAT3, YY1

Column: gb-2009-10-11-r121-S6.XLSX-Sheet3-Unnamed_15; gb-2009-10-11-r121-S6.XLSX-Sheet4-Unnamed_15
Genes (8): IRX3, NFATC2, RARG, RREB1, SMAD4, SNAI3, SP1, STAT1

Column: gb-2009-10-11-r121-S6.XLSX-Sheet3-Unnamed_16; gb-2009-10-11-r121-S6.XLSX-Sheet4-Unnamed_16
Genes (10): MAFB, PPARG, RARG, RUNX1, RXRA, SMAD3, SNAI3, SP1, SP3, SPI1

Column: gb-2009-10-11-r121-S6.XLSX-Sheet3-Unnamed_17; gb-2009-10-11-r121-S6.XLSX-Sheet4-Unnamed_17
Genes (8): MLLT3, PRDM1, RREB1, SNAI1, SNAI3, STAT1, TFPT, ZBTB18

Column: gb-2009-10-11-r121-S6.XLSX-Sheet3-Unnamed_18; gb-2009-10-11-r121-S6.XLSX-Sheet4-Unnamed_18
Genes (5): MYEF2, RARA, SNAI3, SP1, SPIB

Column: gb-2009-10-11-r121-S6.XLSX-Sheet4_2-BCL6
Genes (79): BCL2, BRCA1, CBFB, CEBPB, CEBPD, CEBPG, DDIT3, E2F1, E2F2, EGR2, ELK1, ETS1, ETS2, EWSR1, FLI1, FOS, FOSB, FOXD1, FOXJ3, FUS, GATA2, GFI1, HNF4G, HOXA10, HOXA13, IRF7, IRF8, JUN, KLF10, KLF13, LMO2, MAFB, MAX, MAZ, MCM2, MCM7, MLLT3, MXI1, MYB, MYBL2, MYEF2, NFATC1, NFATC2, NFE2L1, NFKB1, NFYA, NFYC, NOTCH1, NRAS, PPARA, PPARD, PPARG, PRPF31, PTTG1, RARA, RARG, RELA, RREB1, RUNX1, RXRA, RXRB, SMAD3, SMAD4, SNAI1, SNAI3, SP1, SP3, SPI1, SPIB, STAT1, STAT3, TCF3, TCFL5, TFPT, TRIM28, UHRF1, VDR, YY1, ZBTB18

Column: gb-2009-10-11-r121-S6.XLSX-Sheet4_2-EGR2; gb-2009-10-11-r121-S6.XLSX-Sheet7-Unnamed_3
Genes (50): BCL2, BCL6, BRCA1, CBFB, CEBPA, CEBPB, CEBPD, CEBPG, DDIT3, E2F1, E2F2, EGR1, EGR2, ELK1, ETS1, ETS2, EWSR1, FLI1, FOS, FOSB, FOXD1, GATA2, ID1, JUN, LMO2, MAFB, MCM2, MCM7, MXI1, MYB, MYEF2, NFYA, NOTCH1, NRAS, PPARG, PTTG1, RARA, RARG, RREB1, RUNX1, SNAI3, SOX5, SPI1, SPIB, STAT1, STAT3, TCFL5, UHRF1, YY1, ZNF217

Column: gb-2009-10-11-r121-S6.XLSX-Sheet4_2-FOS
Genes (50): BCL6, BRCA1, CBFB, CEBPA, CEBPD, DDIT3, E2F1, E2F2, EGR1, EGR2, ELK1, ETS1, ETS2, EWSR1, FLI1, FOSB, FOXD1, FOXJ3, GATA2, HOXA10, HOXA13, HOXA9, IRF7, IRX3, KLF13, KLF4, MCM2, MCM7, MYB, MYEF2, NFATC2, NFYA, NOTCH1, NRAS, PPARG, PTTG1, RARG, RREB1, SMAD3, SMAD4, SNAI3, SP1, SPI1, SPIB, SREBF1, STAT1, TCFL5, TFPT, YY1, ZNF217

Column: gb-2009-10-11-r121-S6.XLSX-Sheet4_2-ID1; gb-2009-10-11-r121-S6.XLSX-Sheet7-Unnamed_5
Genes (48): CEBPB, DDIT3, E2F1, E2F2, EGR1, EGR2, ETS1, FOS, FOSB, FOXD1, FOXJ3, GATA2, HOXA10, HOXA11, HOXA13, ID1, IRF7, IRF8, IRX3, KLF13, KLF4, LMO2, MAFB, MCM7, MXI1, MYB, MYBL2, MYEF2, NFATC2, NFYA, NOTCH1, NRAS, PPARG, RARG, RELA, RUNX1, RXRA, SMAD3, SNAI3, SOX5, SP1, SP3, SPI1, STAT1, TCFL5, TRIM28, UHRF1, ZNF217

Column: gb-2009-10-11-r121-S6.XLSX-Sheet4_2-KLF13; gb-2009-10-11-r121-S6.XLSX-Sheet7-Unnamed_6
Genes (46): E2F1, E2F2, EGR1, EGR2, ETS1, FOS, FOSB, FOXD1, FOXJ3, GATA2, HOXA10, HOXA9, ID1, IRF7, IRF8, KLF13, KLF4, LMO2, MAFB, MAX, MCM7, MLLT3, MYB, MYC, NFATC2, NFYA, NFYC, NOTCH1, NRAS, PPARG, PRDM1, RREB1, RXRA, SMAD3, SNAI1, SNAI3, SOX5, SP1, SPIB, SREBF1, STAT1, STAT6, TCF3, TCFL5, TFPT, ZBTB18

Column: gb-2009-10-11-r121-S6.XLSX-Sheet4_2-KLF4; gb-2009-10-11-r121-S6.XLSX-Sheet7-Unnamed_7
Genes (37): EGR1, ETS1, EWSR1, GATA2, GFI1, HOXA11, HOXA9, ID1, IRF7, IRF8, KLF10, KLF13, KLF4, LMO2, MAFB, MXI1, MYB, MYBL2, MYC, MYEF2, NFATC2, NFYA, NRAS, PPARD, PPARG, PRDM1, RARA, RARG, RUNX1, RXRA, SNAI3, SOX5, SP1, SPI1, SPIB, STAT1, TCFL5

Column: gb-2009-10-11-r121-S6.XLSX-Sheet4_2-MLLT3; gb-2009-10-11-r121-S6.XLSX-Sheet7-Unnamed_8
Genes (33): ETS2, FOS, GATA2, HOXA10, HOXA9, ID1, IRF7, IRF8, KLF10, KLF4, LMO2, MAFB, MLLT3, MXI1, MYBL2, NFATC2, NFKB1, NFYA, NFYC, NRAS, PPARD, PPARG, PRDM1, RARG, RUNX1, SMAD3, SNAI3, SPI1, SPIB, STAT1, TCFL5, ZBTB18, ZNF217

Column: gb-2009-10-11-r121-S6.XLSX-Sheet4_2-NFATC2; gb-2009-10-11-r121-S6.XLSX-Sheet7-Unnamed_9
Genes (34): FOSB, FUS, HOXA10, HOXA11, HOXA9, IRF8, JUN, KLF4, LMO2, MAFB, MAX, MLLT3, MXI1, MYEF2, NFATC1, NFATC2, NFKB1, NFYC, NOTCH1, NRAS, PPARD, PPARG, PRDM1, RARA, RARG, RXRB, SMAD4, SNAI3, SP1, SREBF1, STAT1, STAT3, TCFL5, YY1

Column: gb-2009-10-11-r121-S6.XLSX-Sheet4_2-SNAI3; gb-2009-10-11-r121-S6.XLSX-Sheet7-Unnamed_10
Genes (22): GATA2, HOXA11, HOXA13, ID1, JUN, LMO2, MAFB, NFATC1, NFATC2, NFKB1, NFYC, PPARD, PPARG, PRDM1, RARA, RARG, RREB1, SMAD3, SNAI3, SP1, VDR, ZBTB18

Column: gb-2009-10-11-r121-S6.XLSX-Sheet4_2-SP1
Genes (23): HOXA10, HOXA9, IRF7, KLF4, MAFB, MYBL2, MYEF2, NFATC2, NOTCH1, PPARD, PPARG, PRDM1, RARA, RARG, RELA, RREB1, RUNX1, RXRA, SMAD3, SPI1, STAT1, TCF3, ZBTB18

Column: gb-2009-10-11-r121-S6.XLSX-Sheet4_2-Unnamed_11; gb-2009-10-11-r121-S6.XLSX-Sheet7-Unnamed_12
Genes (17): HOXA11, IRF7, IRF8, MAFB, NOTCH1, PPARA, PPARD, PPARG, PRDM1, RARA, RARG, RREB1, RUNX1, SMAD4, SNAI1, SNAI3, STAT1

Column: gb-2009-10-11-r121-S6.XLSX-Sheet7-Unnamed_4
Genes (51): BCL6, BRCA1, CBFB, CEBPA, CEBPD, DDIT3, E2F1, E2F2, EGR1, EGR2, ELK1, ETS1, ETS2, EWSR1, FLI1, FOS, FOSB, FOXD1, FOXJ3, GATA2, HOXA10, HOXA13, HOXA9, IRF7, IRX3, KLF13, KLF4, MCM2, MCM7, MYB, MYEF2, NFATC2, NFYA, NOTCH1, NRAS, PPARG, PTTG1, RARG, RREB1, SMAD3, SMAD4, SNAI3, SP1, SPI1, SPIB, SREBF1, STAT1, TCFL5, TFPT, YY1, ZNF217

Column: gb-2009-10-11-r121-S6.XLSX-Sheet7-Unnamed_11
Genes (24): HOXA10, HOXA9, IRF7, KLF4, MAFB, MYBL2, MYEF2, NFATC2, NOTCH1, PPARD, PPARG, PRDM1, RARA, RARG, RELA, RREB1, RUNX1, RXRA, SMAD3, SP1, SPI1, STAT1, TCF3, ZBTB18

Column: gb-2009-10-11-r121-S12.XLS-supplemental_table_5-Unnamed_1
Caption: file 11; a table listing primer sequences and positions for X/ChIP-qRT-PCR (Additional data file **12**)  Additional data file 12Primers used in X-ChIP/qPCR analysis. Primer pairs were designed around 500 nt upstream from the TSSs of the respective genes, except for some genes that were difficult to design their primers in the very proximal region  Click here for file
Genes (53): BCL6, BRCA1, CBFB, CEBPB, CEBPD, CEBPG, DDIT3, E2F2, EGR1, EGR2, ETS1, ETS2, FOS, FOXJ3, GATA2, HOXA10, IRF7, IRF8, IRX3, KLF10, KLF4, LMO2, MAFB, MCM7, MLLT3, MYB, MYBL2, MYC, MYEF2, NFATC1, NFATC2, NFKB1, NFYA, NRAS, PPARD, PPARG, PRDM1, RARA, RARG, RREB1, RUNX1, RXRA, RXRB, SMAD3, SOX5, SP1, SPI1, SPIB, STAT1, TCFL5, TRIM28, UHRF1, ZNF217

Column: gb-2009-10-11-r121-S5.XLS-supplemental_table_2b-Additional_data_file_5_Selected_Matrix_RNAi_DATA
Caption: of all selected significant qRT-PCR data used for Matrix RNAi analysis (Additional data file **5**)  Additional data file 5The 927 edges and 83 autoregulatory edges that showed a low SD (mean > 2 SD) and a low P-value (P < 0.05) in Student's-t-test were selected as significant edge candidates. The remaining 6,958 edges were removed from the qRT-PCR data  Click here for file
Genes (94): BCL2, BCL6, BMI1, BRCA1, CBFB, CEBPA, CEBPB, CEBPD, CEBPG, CTCF, DDIT3, E2F1, E2F2, EGR1, EGR2, ELK1, ETS1, ETS2, EWSR1, FLI1, FOS, FOSB, FOXD1, FOXJ3, FUS, GATA2, GFI1, HNF4G, HOXA10, HOXA11, HOXA13, HOXA9, ID1, IRF7, IRF8, IRX3, JUN, KLF10, KLF13, KLF4, LMO2, MAFB, MAX, MAZ, MCM2, MCM7, MLLT3, MXI1, MYB, MYBL2, MYC, MYEF2, NFATC1, NFATC2, NFKB1, NFYA, NFYC, NOTCH1, NRAS, PPARA, PPARD, PPARG, PRDM1, PRPF31, PTTG1, RARA, RARG, RELA, RREB1, RUNX1, RXRA, RXRB, SMAD3, SMAD4, SNAI1, SNAI3, SOX5, SP1, SP3, SPI1, SPIB, SREBF1, STAT1, STAT3, STAT6, TCF3, TCFL5, TFPT, TRIM28, UHRF1, VDR, YY1, ZBTB18, ZNF217
